Paper: PMC12719095
Gene lists read by software from the paper's tables and supplementary files (Rummagene). Names were converted to human gene symbols, whatever the organism studied; row order is not kept.

Column: mmc1.docx-0-Name
Genes (7): LONP1, HSPD1, UQCRC2, MT-CO1, EIF2AK2, UQCRFS1, ATF5
